Source: Rummagene, which extracts columns of genes from supplementary tables. Genes are given as human symbols even where the study used another organism, and not in the table's order.

Genes (5): HDAC1 HDAC2 HDAC6 HDAC8 HDAC9
Column: 41598_2022_5698_MOESM1_ESM.docx-2-Name_of_HDACs
Caption: The predictive ability of Hypo **1**  Supplementary Information

Paper: PMC8810932
